Gene lists read by software from the paper's tables and supplementary files (Rummagene). Names were converted to human gene symbols, whatever the organism studied; row order is not kept.

Genes (35): XAGE5 SLC9B1 SYNDIG1 AMIGO2 MED15 NAA30 SIGLEC15 TRIM24 VAMP4 MUC12 CDH4 CMIP FIG4 ETV7 CAPN15 ABLIM2 WNT3A FLNB DIAPH2 FAM228B COASY PTPRN2 MEX3D ARMC9 C5orf34 TUBB6 ARHGAP6 SLC35E2B MAOB KCNQ1 ACSF2 TP53I3 DGCR8 IFT52 SLC45A1
Column: ACEL-25-e70362-s001.xlsx-Table_S10-Table_S10_Top_Organ-associated_CpG-linked_genes_implicated_in_aging_mechanisms

Genes (6): SUCLA2 ACO2 PTPRN2 PRDM16 COASY TP53I3
Column: ACEL-25-e70362-s001.xlsx-Table_S13-Unnamed_2

Paper: PMC12759111
